Paper: PMC10156969
Source: Rummagene, which extracts columns of genes from supplementary tables. Genes are given as human symbols even where the study used another organism, and not in the table's order.

Column: Data_Sheet_6.CSV--Unnamed_0
Caption: obtained, of which 532 were upregulated in C2 and 419 were downregulated in C2 (**Supplementary Datasheet S6**)  Click here for additional data file
Genes (947): A2M, ABCA1, ABCC3, ABCC8, ACBD7, ACCS, ACSS3, ACTA2, ACTL6B, ACTN1, ADAM12, ADAM33, ADAMTS1, ADAMTS14, ADAMTSL4, ADCY5, ADM, AEBP1, AGAP2, AHNAK2, AKAP12, AKR1C1, AKR1C3, ALCAM, ALDOC, ALOX5, ALOX5AP, ALPK1, AMER2, AMOTL2, ANGPTL4, ANKRD13B, ANKS1B, ANPEP, ANTXR2, ANXA1, ANXA2, APOBEC3C, APOBEC3F, APOBEC3G, APOC2, APOD, APOL1, ARAP3, ARHGDIG, ARK2C, ARL4C, ARPC1B, ARPP21, ARSD, ARSJ, ASCL1, ASIC1, ASIC4, ASPDH, ATCAY, ATL1, ATOH8, ATP1A3, ATP2B2, ATP6V1G2, ATP8A1, ATRNL1, B3GNT5, BACE2, BASP1, BCAN, BCAS1, BCAT1, BCL2A1, BCL2L12, BCL3, BCL7A, BEST3, BEX1, BEX2, BGN, BHLHE40, BIRC3, BMP2, BRSK2, BST2, BTBD17, BTBD19, C1QA, C1QB, C1QL1, C1QL2, C1QTNF1, C1QTNF4, C1R, C1RL, C1S, C2, C2orf80, C3, C5AR1, C6orf141, CA10, CA12, CA3, CA9, CABP1, CACNA2D4, CACNG4, CACNG7, CADM2, CALCRL, CALD1, CALY, CAMK2N2, CAMKV, CAMSAP3, CAPG, CARD16, CASKIN1, CASP1, CASP4, CAV1, CBLN1, CBLN2, CBR1, CCDC8, CCK, CCL2, CCL20, CD14, CD151, CD163, CD248, CD276, CD44, CD58, CD68, CD74, CD93, CDH10, CDH20, CDH22, CDHR1, CDK5R1, CDK5R2, CDKN1A, CEBPB, CEBPD, CELF3, CELF4, CELF5, CEND1, CFAP144, CFH, CFI, CHADL, CHGA, CHGB, CHI3L1, CHI3L2, CHL1, CHPF2, CHRM1, CHRNA4, CHRNA9, CHRNB2, CHST2, CIITA, CIMAP1B, CKB, CKMT1A, CKMT1B, CLASP2, CLCF1, CLEC18B, CLEC5A, CLEC7A, CLIC1, CLU, CMTM5, CMYA5, CNGA3, CNN2, CNR1, CNRIP1, CNTFR, CNTN1, CNTNAP2, CNTNAP3B, COL13A1, COL16A1, COL1A1, COL1A2, COL20A1, COL22A1, COL3A1, COL4A1, COL4A2, COL5A1, COL5A2, COL5A3, COL6A1, COL6A2, COL6A3, COL8A1, COL8A2, COLGALT1, COPZ2, COXFA4L3, CP, CPLX1, CPLX2, CPNE6, CPQ, CPVL, CRB1, CRB2, CRMP1, CRTAC1, CRYAB, CRYM, CSDC2, CSF3R, CSMD3, CSPG5, CSTA, CTHRC1, CTSB, CTSC, CTSL, CTSS, CTSZ, CTTNBP2, CXCL10, CXCL14, CXCL3, CXCR4, CXXC4, CYB561, CYBB, CYP1B1, CYTH4, DAAM2, DACT3, DCBLD2, DCN, DCX, DDN, DDX25, DENND2D, DENND3, DES, DGCR6, DIRAS3, DKK1, DLGAP1, DLGAP3, DLL1, DLL3, DMRTA2, DNAH9, DNAJC12, DNER, DNM3, DOK3, DPP10, DPYD, DPYSL4, DRC1, DSCAM, DSCAML1, DUSP1, DUSP26, DUSP6, DYNLT3, DYNLT5, ECHDC2, EEF1A2, EFEMP1, EFEMP2, EFHD1, EFNA2, EFS, EHBP1L1, EHD2, ELAVL2, ELAVL3, ELAVL4, ELFN2, ELMO1, EMILIN1, EMILIN2, EMP1, EMP3, EN1, ENHO, EPCIP, EPHB1, EPHB4, ERBB3, ESM1, ETNPPL, EVA1C, EVC, EYA1, F13A1, F3, FA2H, FAAH, FABP5, FABP7, FAIM2, FAM110B, FAM114A1, FAM13C, FAM163B, FAM171A1, FAM171A2, FAM181A, FAM181B, FAM20A, FAM20C, FAM222A, FAP, FAS, FAXC, FBLIM1, FBLL1, FBLN5, FBLN7, FBXL16, FBXO17, FCGBP, FCGR2A, FCGR2B, FCGR3A, FCHSD1, FERMT1, FERMT3, FES, FGF12, FGF13, FGFBP3, FKBP10, FKBP5, FKBP9, FLNA, FLNC, FLRT1, FMOD, FN1, FNDC3B, FOS, FOSL1, FOSL2, FOXJ1, FOXO6, FPR1, FSD1, FSTL1, FTL, FXYD6, FXYD7, FZD1, FZD7, G0S2, GABBR2, GABRA3, GABRB3, GABRD, GABRG2, GAD1, GADD45A, GADD45G, GAL3ST1, GALNT13, GALNT9, GBP1, GBP2, GBP3, GDAP1L1, GDF15, GJB2, GLIS3, GNAO1, GNG4, GPNMB, GPR17, GPRIN1, GPX8, GRB10, GRIA2, GRIA4, GRIK2, GRIN1, GRIN2C, GSAP, GSDMD, GSTA4, GSX1, H1-2, H2AC25, H2BC11, H2BC12, H2BC9, H4C11, H4C16, HAMP, HBQ1, HCLS1, HCN2, HDHD3, HES5, HES6, HFE, HIP1R, HK3, HLA-A, HLA-B, HLA-DPB1, HLA-DRA, HLF, HMOX1, HMX1, HOXB2, HOXB3, HOXD10, HOXD11, HP, HPCAL4, HR, HRH1, HRH3, HS3ST3B1, HSD3B7, HSPA6, HSPB1, HSPB6, HSPG2, IBSP, ICAM1, IFI30, IFITM3, IGF2BP2, IGFBP2, IGFBP3, IGFBP5, IGFBP6, IGSF21, IL13RA1, IL13RA2, IL17D, IL1B, IL1R1, IL1RAP, IL1RN, IL4R, IL6, INA, IQGAP1, IQSEC3, IRF1, IRF7, IRX2, ISG20, ITGA3, ITGA5, ITGA7, ITGAM, ITGAX, ITGB2, ITGB4, ITGB5, JAK3, JPH3, JPH4, JUNB, KANK2, KCNB1, KCND2, KCNE4, KCNIP2, KCNIP3, KCNJ10, KCNJ11, KCNJ4, KCNJ9, KCNK1, KCNN1, KCNN2, KCNN4, KCNQ2, KCTD4, KHNYN, KIF1A, KIF21B, KIF26A, KIF5A, KIF5C, KLHDC8A, KLRC2, KLRC3, KRT7, L1CAM, LAIR1, LAMB1, LAMB2, LAMC1, LAPTM5, LASP1NB, LCP2, LDHA, LDOC1, LGALS1, LGALS3, LGI3, LHFPL3, LHFPL4, LIF, LILRB3, LINGO1, LMNA, LMTK1, LOX, LOXL1, LOXL2, LRRC25, LRRC4, LRRN1, LTBP1, LTBP2, LTF, LUM, LUZP2, LYZ, LZTS1, MACROH2A2, MAGEH1, MAN1C1, MAOB, MAP2, MAP3K6, MAPK8IP2, MAPT, MARCKSL1, MARCO, MAST1, MBP, MDK, MEOX2, MFAP2, MGP, MICALL2, MMD2, MMP11, MMP14, MMP19, MMP7, MMP9, MNMIP1, MOBP, MOXD1, MRC2, MS4A6A, MSN, MSR1, MSTN, MT-CYB, MT-ND6, MT1A, MT1E, MT1H, MT1M, MT2A, MVP, MXI1, MXRA5, MXRA8, MYBPH, MYCN, MYH9, MYL12A, MYL9, MYO1F, MYO1G, MYOF, MYT1, MYT1L, NALCN, NAMPT, NAP1L2, NAP1L3, NCAM1, NCAN, NDN, NDRG1, NDRG2, NECAB2, NEFM, NEK6, NES, NET1, NETO1, NEU4, NFATC4, NFKBIZ, NKAIN1, NKAIN4, NKD1, NKX2-5, NLRC5, NMNAT2, NNMT, NOG, NPM2, NPPA, NPY, NRGN, NRP1, NRSN1, NRXN1, NRXN2, NSG2, NTNG2, NTRK2, NTSR2, NXPH1, OCIAD2, OLFM1, OLIG1, OLIG2, OMG, OPALIN, OPLAH, OR4N2, OSBPL3, OSM, OSMR, OXTR, P4HA2, PABPC1L, PACSIN1, PALM, PAMR1, PARD6A, PARP10, PARP12, PARVG, PCBP3, PCDH15, PCOLCE, PCSK1N, PCSK2, PCSK6, PDE2A, PDIA4, PDLIM1, PDLIM4, PDPN, PDXP, PDZD4, PGAP4, PHACTR3, PHYHIPL, PI3, PIANP, PID1, PINLYP, PLA2G2A, PLA2G5, PLAT, PLAU, PLAUR, PLEKHA4, PLIN2, PLK3, PLLP, PLOD2, PLP1, PLP2, PLS3, PLSCR1, PLXND1, PODNL1, PODXL2, POLR2F, POSTN, PPIC, PPP1R15A, PPP1R1A, PPP1R1B, PPP2R2C, PRICKLE3, PRKCZ, PRSS23, PSD, PSD2, PSRC1, PTPN7, PTX3, PVALB, PYGL, RAB11FIP4, RAB32, RAB33A, RAB34, RAB36, RAB3A, RAB3C, RAB42, RAC3, RAPGEF4, RARRES1, RARRES2, RASGEF1C, RASL10A, RBM47, RBMS1, RBP1, RCAN1, RCOR2, RDH10, REPS2, RFTN2, RGR, RGS1, RGS16, RHBDF2, RHBDL3, RIN1, RIPPLY2, RNASE2, RNF135, RNF208, RPRM, RRBP1, RTN1, RTN3, RTN4R, RTN4RL2, RUNDC3A, RUNX1, S100A1, S100A10, S100A11, S100A4, S100A8, S100A9, SAA1, SAA2, SAPCD2, SAT1, SBK1, SBNO2, SCG3, SCHIP1, SCIN, SCN3A, SCN3B, SCRT1, SDC1, SDC2, SDC4, SEC61G, SEL1L3, SEMA6B, SERP2, SERPINA1, SERPINA3, SERPINB1, SERPINE1, SERPING1, SERPINH1, SEZ6, SEZ6L, SFRP4, SFTPC, SH2D4A, SH3GL2, SH3GL3, SH3TC1, SHANK1, SHC1, SHD, SHF, SHISA7, SHOX2, SIGLEC9, SIPA1L1, SLA, SLAMF8, SLC11A1, SLC15A3, SLC16A3, SLC17A7, SLC1A6, SLC25A48, SLC27A3, SLC2A10, SLC2A3, SLC2A5, SLC43A3, SLC47A2, SLC67A1, SLC6A1, SLC8A2, SLCO1A2, SLIT1, SLITRK1, SLN, SLPI, SMIM18, SMIM45, SMOC1, SNAP25, SNAP91, SNCB, SNCG, SNX22, SOCS2, SOCS3, SOD2, SOX10, SOX3, SOX8, SP100, SP140L, SPAG4, SPOCD1, SPOCK3, SPON2, SPP1, SPRY1, SPRY4, SPTBN2, SRGN, SRPX2, SRRM3, SST, ST8SIA3, STAB1, STAC, STC1, STEAP3, STMN1, STMN2, STMN4, STX1B, STXBP1, SULF1, SUSD5, SVOP, SYN1, SYN2, SYNGR3, SYNPO, SYP, SYT1, TAGLN, TAGLN2, TAGLN3, TCEA3, TCEAL2, TCIRG1, TEAD3, TGFB2, TGFBI, TGFBR3L, THBD, THBS1, THEMIS2, THRA, TIMP1, TLR2, TMBIM1, TMCC2, TMEFF1, TMEFF2, TMEM100, TMEM145, TMEM151A, TMEM151B, TMEM158, TMEM176A, TMEM176B, TMEM179, TMEM59L, TMSB10, TMSB15A, TMT1B, TNC, TNFAIP2, TNFAIP3, TNFAIP6, TNFRSF12A, TNFRSF14, TNFRSF1A, TNFRSF1B, TNK2, TNR, TOM1L1, TOX3, TPM2, TPPP, TPPP3, TREM1, TRIM22, TRIM56, TRIP6, TSPAN7, TSTD1, TTC12, TTC9B, TTYH1, TUBA1C, TUBB4A, TUBB6, TYMP, UBA7, UBE2QL1, UGT8, UNC5A, UNC93B1, UPP1, USH1C, VASN, VAX2, VEGFA, VIM, VIPR2, VMP1, VSIG4, VSNL1, VSTM2A, VSTM2B, VSTM2L, WASF1, WNK2, WNT7B, WWTR1, XAF1, XKR8, YAP1, YBX3, YPEL4, ZC4H2, ZDHHC22, ZFP36, ZNF488, ZSCAN1

Column: Data_Sheet_4.CSV--Unnamed_0
Caption: of which 517 genes were upregulated in C2, 298 genes were downregulated in C2 (**Supplementary Datasheet S4**)  Click here for additional data file
Genes (812): ABAT, ABCC3, ABCG2, ABHD6, ACSL6, ACSM5, ACTN1, ACYP2, ADAM12, ADAM19, ADAM22, ADAM8, ADAMTS1, ADAMTS14, ADAMTSL4, ADCY2, ADCYAP1R1, ADGRA1, ADGRE2, ADGRV1, ADM, ADSS1, AEBP1, AGPAT2, AHNAK2, AKAP12, AKAP19, AKR1C1, AKR1C3, ALDOC, ALOX5, AMER2, ANG, ANGPT1, ANGPTL4, ANPEP, ANXA1, ANXA2, APCDD1L, AQP1, AQP4, AQP9, ARPC1B, ARSI, ARSJ, ASB5, ASCL1, ASPN, ASTN2, ATP13A5, ATP1A2, ATP1A3, ATP2B2, ATP6V1G2, B3GALT2, B3GNT9, B4GALT1, BAALC, BACE2, BATF, BCAN, BCAT1, BCHE, BCL2A1, BCL3, BCL7A, BDKRB2, BEST3, BEX1, BEX2, BHLHE40, BICC1, BIRC3, BMP2, BTBD17, C1QL1, C1R, C1RL, C1S, C5AR1, C6orf141, CA12, CA14, CA9, CADM2, CALCRL, CASQ1, CAVIN1, CAVIN3, CCDC8, CCL13, CCL2, CCL20, CCL7, CCN1, CD109, CD14, CD163, CD24, CD248, CD274, CD300E, CD38, CD70, CD93, CDC42EP5, CDCP1, CDH18, CDH20, CDKN1A, CEBPB, CEBPD, CEMIP, CFI, CHADL, CHI3L1, CHRDL2, CHRNA9, CHST2, CHST9, CHSY1, CISH, CKB, CLASP2, CLCF1, CLDN23, CLEC10A, CLEC2B, CLEC5A, CLIC1, CLMP, CMTM5, CNIH3, CNN1, CNN2, CNTFR, CNTN1, COL12A1, COL13A1, COL15A1, COL18A1, COL1A1, COL1A2, COL27A1, COL3A1, COL4A1, COL4A2, COL5A1, COL6A1, COL6A2, COL6A3, COL8A1, COL8A2, COLEC12, COXFA4L3, CPA4, CRABP2, CRB1, CRYAB, CRYBG1, CSDC2, CSF3, CSPG5, CSTA, CTHRC1, CTNNA3, CTNND2, CTSB, CTSC, CTSK, CTSZ, CUL7, CXCL1, CXCL14, CXCL2, CXCL3, CXCL5, CXCL6, CXCL8, CXCR4, CXXC4, CYGB, CYP1B1, DAAM2, DAPL1, DCBLD2, DCLK2, DCT, DES, DGKB, DIRAS3, DISP3, DLC1, DLL1, DLL3, DMRTA2, DNER, DOK2, DPP10, DPP4, DPYD, DSCAML1, DSE, DSG2, DTX4, DUSP23, DUSP26, DUSP4, DUSP5, DUSP6, DYNLT3, ECHDC2, ECM1, EDA2R, EDNRB, EFEMP2, EFHD1, EGR1, EGR2, EHBP1L1, EHD2, ELAVL3, ELF4, EMID1, EMILIN1, EMILIN2, EMP2, EMP3, ENHO, ENKUR, EPHB1, EPHB4, EPS8L2, ERBB2, ERBB3, ERO1A, ERRFI1, ESM1, ETNPPL, ETV4, EVC, F13A1, FA2H, FABP5, FAIM2, FAM110C, FAM133A, FAM167A, FAM167B, FAM171B, FAM180B, FAM181B, FAM20A, FAM20C, FAM222A, FAM78B, FAM89A, FAP, FAS, FBLIM1, FBLN1, FBLN5, FBLN7, FBXO17, FCGBP, FCGR2A, FCGR2B, FERMT1, FES, FEZ1, FHL1, FHL2, FKBP5, FKBP9, FLRT1, FN1, FOS, FOSL1, FOSL2, FPR1, FPR2, FPR3, FREM3, FRMPD3, FSTL1, FUT9, FXYD6, FZD1, FZD7, FZD8, G0S2, GABBR2, GADD45B, GADD45G, GALNT13, GALNT5, GALNT8, GBX2, GCNT1, GDAP1L1, GDF15, GDPD1, GFAP, GJB2, GLCCI1, GNA15, GPD1, GPM6A, GPR158, GPR17, GPR3, GPR84, GPRC5A, GPX8, GRAMD2B, GRB10, GRHL3, GRIA4, GRID2, GRIK4, GSDMC, GSDMD, GSG1L, GXYLT2, H6PD, HAMP, HAS2, HAS3, HDHD3, HES5, HES6, HILPDA, HK3, HLF, HMOX1, HMX1, HNMT, HOXD8, HP, HRH1, HSPA6, HSPG2, HTRA3, IBSP, ICAM1, ID4, IER3, IER5L, IFITM3, IGFBP2, IGFBP3, IGFBP4, IGFBP6, IGSF11, IL11, IL17D, IL1B, IL1R1, IL1R2, IL1RAP, IL1RN, IL27RA, IL2RA, IL4I1, IL4R, IL6, IL7R, IMPA2, INSYN1, IP6K3, IRX2, ITGA3, ITGA4, ITGA5, ITPR3, JAK3, JPH1, JUNB, KCNB1, KCND2, KCNE4, KCNIP3, KCNJ10, KCNJ11, KCNJ9, KCNN2, KCNN3, KCNN4, KCNQ5, KCTD4, KDELR3, KHDRBS2, KHNYN, KIRREL1, KIRREL2, KLF15, KLHL32, KLRC2, KRT18, KRT5, LAMA4, LAMB1, LAMC1, LDHA, LDLR, LENG9, LGALS1, LGALS3, LIF, LILRA5, LILRB2, LILRB3, LINGO1, LIX1, LMNA, LOX, LOXL1, LOXL2, LOXL4, LRATD2, LRP4, LRRC10B, LRRC25, LRRC4, LRRC61, LRRN1, LRRTM4, LSAMP, LSP1, LSR, LTBP2, LTBR, LTF, LUM, LUZP2, LY96, LYVE1, LYZ, LZTS1, MAFB, MAGEE2, MAGEH1, MAN1A1, MAP2, MAP3K8, MAPK13, MAPT, MARCO, MASP1, MCEMP1, MDK, MEDAG, MEST, MET, METRNL, MICALL2, MKRN3, MLIP, MMD2, MMP1, MMP11, MMP14, MMP19, MMP7, MMP9, MNMIP1, MOB3B, MRC1, MRC2, MS4A4A, MSN, MSTN, MT1A, MT1H, MUC1, MXRA5, MYADM, MYBPH, MYCL, MYCN, MYD88, MYH9, MYL12A, MYL9, MYO1G, MYOF, MYOT, NALCN, NAMPT, NCAM1, NDRG1, NDRG2, NDRG4, NETO1, NEU4, NFKBIZ, NIBAN1, NID2, NIPAL2, NKAIN1, NKAIN4, NKD1, NKX2-5, NMB, NOTCH3, NPPA, NPTX2, NR0B1, NRP1, NTN4, NTRK2, NUAK2, NUDT11, NXPH1, OAF, OCIAD2, OLFML2B, OLIG1, OLIG2, OMG, OPCML, OPHN1, OPLAH, OR4N2, OSMR, P2RX7, P3H1, P3H3, P4HA2, PABPC1L, PABPC5, PACSIN3, PAQR8, PCDH15, PCDH7, PCOLCE, PCSK1, PCSK2, PDGFRL, PDLIM1, PDLIM4, PDLIM7, PDPN, PDZK1IP1, PDZRN4, PEA15, PFKFB2, PFN2, PHACTR3, PHETA2, PHGDH, PHLDA2, PHYHIPL, PI16, PI3, PIM1, PLA2G2A, PLA2G5, PLAT, PLAU, PLAUR, PLBD1, PLCB1, PLCD3, PLEKHA4, PLEKHB1, PLIN2, PLP1, PLP2, PLPPR1, PLS3, PLXND1, PMEPA1, PODNL1, PODXL2, POGLUT3, POSTN, PPBP, PPP1R1A, PPP1R1B, PPP1R1C, PPP1R3B, PRF1, PRPS2, PRRX2, PSAT1, PSD2, PTGER4, PTGES, PTGS2, PTPRU, PTX3, PXDN, PYGL, QNG1, RAB27A, RAB33A, RAB34, RAB36, RAB38, RAB42, RAB6B, RAC2, RANBP3L, RARRES1, RARRES2, RASL10B, RASSF7, RBM47, RBP1, RCN3, RDH10, RELB, REM1, RETN, RFTN2, RGCC, RGR, RGS4, RGS6, RGS9, RHBDL3, RHOD, RIN1, RIPOR3, RIPPLY2, RNASE2, RNASE3, RND2, RNF182, ROBO2, RPE65, RPL39L, RPRM, RUBCNL, RUNDC3A, RUNX1, S100A10, S100A11, S100A12, S100A13, S100A4, S100A8, S100A9, SAA1, SAA2, SALL3, SBNO2, SCD5, SCG3, SCN3A, SCNN1B, SCRG1, SDC1, SDC4, SDK1, SECTM1, SEL1L3, SEMA3D, SEMA3F, SEPTIN3, SERPINA1, SERPINE1, SERPING1, SERPINH1, SEZ6L2, SFN, SH2D2A, SH2D4A, SH3GL2, SHC1, SHD, SIGLEC9, SIX5, SIX6, SLAMF8, SLAMF9, SLC11A1, SLC12A7, SLC14A1, SLC15A2, SLC16A3, SLC16A9, SLC20A1, SLC24A3, SLC25A43, SLC25A48, SLC25A53, SLC27A3, SLC2A10, SLC2A3, SLC2A4RG, SLC43A3, SLC49A3, SLC4A11, SLC51B, SLC67A1, SLC6A6, SLCO1A2, SLIT1, SLITRK1, SLPI, SMIM18, SMIM3, SMIM45, SMOC1, SNAI1, SNAI2, SNAP91, SNCAIP, SNX10, SOCS1, SOCS3, SOD2, SOX1, SOX21, SOX3, SOX4, SOX6, SOX8, SPAG4, SPARCL1, SPOCD1, SPON2, SPP1, SPRED3, SPRY1, SPRY2, SPRY4, SRPX2, SSH3, SSTR2, ST6GAL2, STAB1, STAC, STC1, STEAP1, STEAP3, STMN4, STOX1, SULT1C4, SUSD5, SYNDIG1, SYNPO, TAGLN, TAGLN2, TCEA3, TCIRG1, TDO2, TEAD3, TENT5B, TFPI2, TFR2, TGFBI, THBD, THBS1, THRA, TIMP1, TIMP4, TKTL1, TMEM100, TMEM158, TMEM200B, TMEM35A, TMPRSS5, TNC, TNFAIP2, TNFAIP3, TNFRSF10B, TNFRSF12A, TNFRSF18, TNFRSF1B, TNFSF14, TNR, TPM2, TRAM1L1, TREM1, TSHR, TSHZ2, TSPAN7, TSTD1, TTYH1, TUBA1C, TUBB6, TYMP, UGT8, ULBP2, ULBP3, UPP1, USH1C, USP54, UST, VASN, VAV3, VDR, VEGFA, VENTX, VEPH1, VIPR2, VSIG4, VSTM2B, VXN, WNK2, WNT3, WWTR1, ZC3H12A, ZCCHC18, ZDHHC12, ZDHHC22, ZFP36, ZNF488, ZNF560
